Paper: PMC5358847
Source: Rummagene, which extracts columns of genes from supplementary tables. Genes are given as human symbols even where the study used another organism, and not in the table's order.

Column: pone.0173713.s003.xls-Sheet0-2000-2015_QIAGEN_All_rights_reserved
Caption: suggest that Htt, α-catenin, and Fas are the most significant upstream regulators of Utx (**S3 Table**)  Upstream regulators in the gene sets upregulated in control cells.(XLS)  Click here for additional data file
Genes (209): ABCB4, ADAM17, ADAMTS5, ADCY3, ADCYAP1, ADIPOQ, ADIPOR1, ADORA2A, ADRB2, AGER, AGTR2, AHR, ALDH1A2, AMH, ANGPT1, APC, APOE, AR, ARRB1, ATF4, B4GALT1, BMPER, BSCL2, CALR, CBFB, CCN2, CCR2, CD36, CD44, CD47, CDC73, CEBPA, CEBPB, CHD7, CHUK, COL2A1, COL4A3, COL9A1, CSF3, CTNNB1, CTSB, DCN, DDR1, DDR2, DES, DIO3, DMD, DSP, DSPP, EDN1, EN1, EN2, ESRRG, FAM3B, FAS, FBLN5, FBN1, FKBP5, FMOD, FOS, FOSB, FOSL1, FOSL2, FOXA2, FOXF1, FZD8, GATA4, GATA6, GHRL, GLIS2, GNAS, GSX2, HEY1, HEYL, HOXA10, HTT, ICMT, IDH1, IFNG, IGF1R, IGF2, IGF2BP1, IGFBP2, IKBKB, IKBKG, IL11RA, IL13, IL4R, IL6R, INHA, IRS1, ITGA1, ITGAV, ITGB6, KCNK9, KLF6, LCAT, LDLR, LEP, LEPR, LIPE, LIPG, LMNB1, LRAT, LRP1, LTB4R, MACROH2A1, MAD2L1, MAP3K1, MAP3K4, MED28, MEDAG, MEF2D, MIF, MKX, MMP12, MMP13, MST1, MYD88, NACA, NDN, NELFB, NFAT5, NHLH2, NME1, NODAL, NOTCH1, NPR1, NR1H2, NR1H4, NR3C2, NREP, NT5E, NUMB, OPRK1, PAPPA, PARP2, PBX1, PDGFB, PDYN, PDZK1, PECAM1, PGF, PIN1, PLA2G5, PLAU, PLTP, PML, POSTN, PPARD, PPARG, PPIF, PPM1A, PPP3R1, PRKCA, PRKG1, PRLR, PTEN, PTH1R, PTPN22, RB1, RBP7, RCE1, RETN, RETNLB, RGS2, RXRA, SAT1, SAV1, SCARB1, SCGB3A2, SCX, SEMA7A, SERPINE1, SERPINH1, SFTPD, SIX5, SLC4A1, SMAD3, SMPD1, SOX8, SOX9, SPARC, SPINT1, SPP1, SPTLC2, SSTR2, STAT3, STAT6, STK11, STK3, TAF4, TBP, TBX3, THBS2, THBS4, THRB, TMBIM1, TNF, TP53, TP73, TRIM24, TSLP, VEGFA, WNT4, WWTR1, YY1, ZBTB20, ZBTB7B

Column: pone.0173713.s002.xls-Sheet0-2000-2015_QIAGEN_All_rights_reserved
Caption: genes for pluripotency, such as Nanog, Pou5f1, and Lamtor3, are involved in Utx signaling (**S2 Table**)  Upstream regulators in the gene set upregulated in Utx-deficient cells.(XLS)  Click here for additional data file
Genes (11): ALDH2, ATF4, COCH, CYP1A1, GNL3, LAMTOR3, MAPK1, NANOG, POU2F1, POU5F1, SOX2

Column: pone.0173713.s002.xls-Sheet0-Unnamed_6
Genes (5): ANXA3, DNMT3B, SLC7A3, ZFP42, ZIC3
